Source: Rummagene, which extracts columns of genes from supplementary tables. Genes are given as human symbols even where the study used another organism, and not in the table's order.

Genes (1101): REX1BD, H1-2, POLR2F, MRPL20, CTSS, PTMA, MT-ND6, CITED2, PTGDS, RPS6, PSMB7, TMEM179B, C19orf53, CIB1, MT-ATP8, LSM5, PSMB3, RPLP2, PSME1, ATRX, TRIR, COPS6, NT5C, BTF3, NDUFA12, EIF6, RNPEPL1, EMG1, RSRP1, LRPAP1, DOK2, ILF2, SEC62, DRAP1, NOSIP, SLC38A2, ZNF706, RPL34, MZT2A, RNF167, CTSC, ATP5PD, CUTA, HLA-DPA1, CAP1, GPR183, TRAPPC1, NDUFS5, GIMAP4, CSNK2B, ARPC5L, NDUFA6, COX7A2L, RPL18, EVI2B, ATP5PF, SORL1, ATP5F1A, MED10, PPP4C, ADD3, SLIRP, CASP4, EIF3I, UBE2D2, DAZAP2, BIN1, COMMD6, DHRS7, PSMA3, PPP2R5C, ATP5ME, LY6E, TMC6, STUB1, HPS1, ATP5IF1, MRPL23, ARPC5, CCDC85B, PHB1, PIN1, TLCD4, BCL2L1, UBE2L3, DDX24, CD79B, PYURF, ARL4C, SYF2, UXT, CFLAR, MICOS13, ARL2, LARP7, RSRC2, TRAM1, G3BP2, HCST, MT-CYB, PPIH, TSPO, SELENOF, RPS27, NDUFB11, SNU13, STK4, TSPO2, NSD3, CYTIP, CYSTM1, ATP6V0E1, MT2A, LAPTM5, EIF1AY, ATP5PO, PSMA1, IFT25, DGCR6L, CARHSP1, SRP19, GZMA, MT-ND2, GLRX5, UCP2, ATP5PB, IFITM3, EEF1B2, ARF4, JPT1, MT-ND4, MCRIP1, TUBA1A, PAXX, VPREB3, MEAF6, RPS15, MRPL51, PCSK7, RHOT2, RANBP1, SYTL1, GSDMD, BNIP3L, TCF25, GTF3A, LMNA, CD37, ARL6IP1, LAMTOR4, RPL32, MRPS11, PSMG3, NDUFB1, RPL19, NDUFA11, CHD9, NDUFB7, LSM7, PSME2, VPREB1, TUBB, ALDOA, SSR4, CACYBP, FAU, UGP2, DCXR, NCOA4, HNRNPC, TTC3, PTPN2, DAD1, YPEL3, GGNBP2, PNN, TYROBP, RPS29, COX14, RNF213, SMC3, DYNC1I2, NDUFA5, GNAS, RPL31, BANF1, HLA-DQB1, RPL23, FCGRT, BBLN, SKAP1, IFITM2, WDR83OS, RPS7, CD3E, RPL14, NDUFB8, MPC2, POLR2J, DEDD2, RPL35A, PKM, FBXL15, VPS13C, SLC25A6, NBDY, RTF1, RPL24, CAST, TALDO1, RPS20, FXYD5, CAPZB, AUP1, RAB5C, SPCS2, SUN2, NDUFA10, TLE4, DDX1, RPS3, PLAC8, SAP18, ANKRD12, MRPS6, RNMT, ANAPC16, TUFM, UBE2V1, RHOC, LYL1, ATP5MC3, RPL3, JAK1, SRSF2, CD164, ATP5MJ, AIF1, FAM178B, MRPL11, UQCC3, HNRNPA1, DDX6, DDX18, MORF4L1, RPL4, GLRX, ATP5F1D, POLE4, IL2RG, EDF1, SVIP, ATP5MF, SELENOS, FTH1, PITHD1, EIF5B, FOXO3, RPS4Y1, ATP6AP2, RBM25, VASP, PFN1, MIB2, THOC7, NUCLEOLIN, CHMP4A, ATP6V1F, ARPC1B, MYO1F, VDAC3, JUNB, ICAM2, EXOSC8, PSMD6, SURF1, MRPL2, TMA7, SYNGR1, TUBB4B, NDUFB10, HSD17B10, SON, PTGES3, LSP1, SF3B2, PSMA7, CD3D, PCLAF, EIF3L, RPL29, IL32, LAPTM4A, MRPS18B, MAD2L2, LST1, UROS, PPIG, RPL7A, MPP1, TOMM7, RPL9, OGA, DNMT1, BAX, EIF3E, HLA-DPB1, HOPX, CALM1, MMP9, CD27, UBA52, CMC1, ATP5F1C, NDUFS6, RHCE, ARLN, COPE, RPL37A, HLA-E, SIGIRR, EPB42, NCOR1, MRPS34, PSMC5, HLA-A, CHCHD2, CLPP, SPN, RPL7, USP16, DPP7, TOMM22, CCDC167, C1orf162, GMPR, AZU1, OSBP2, PGAM1, SEC11A, NACA, ITM2A, LYZ, BPGM, TKT, KLRD1, EIF3G, TRIM58, RPS18, YWHAQ, ANXA6, TPST2, DDOST, PRP4K, GZMH, NKTR, ARHGAP45, YBX3, CCND3, HEMGN, CCL4, YWHAZ, CDC37, FKBP11, HNRNPM, ARL5A, TTC14, ATP5MK, ISG15, ISOC2, ATRAID, GPX1, NMT1, SNCA, DPY30, MARCKSL1, SRSF10, RPS11, GMFG, FAM133B, RPL15, CAMP, PDIA3, TMEM14C, ADIPOR1, SEC61B, RPL7L1, HAX1, LUC7L3, RALY, UBE2I, MT-ND4L, FKBP2, SRSF8, OTUB1, NSMCE1, MGMT, PYHIN1, RPS5, BLVRB, S100A4, SNRPD3, CCDC69, GPX4, EIF2AK1, CNPY2, UBB, HMGN1, TMED2, RTF2, POLR2I, RBM39, CD3G, MARCHF8, SNRPN, ATP6V1G1, POLR3GL, ISG20, ARHGDIB, HNRNPA0, KLF1, EIF3K, SDHC, NPC2, ITM2B, RORA, NDUFA9, LRRFIP1, TIMM13, SAFB2, ERH, CD82, GSTK1, PSMD4, ARPC3, NEMF, IER2, TMEM160, SSBP1, GSTP1, TMCO1, HNRNPA2B1, KMT2E, COX4I1, FOS, HLA-C, PSMB8, EIF3M, SF3B6, XRCC5, RBM3, LCK, PSMC3, CLTB, PARK7, CRBN, SFPQ, CD74, RNF10, MYL4, SUMO2, MYL6, CTSW, ATF6B, TECR, IMP3, POLR2K, ATP5F1E, AIMP1, CALHM6, BIN2, FAM32A, DUSP2, ANAPC15, FBXW5, TXNIP, ANKRD44, DDIT4, CA1, BTN3A2, ETFB, SNRPA, GSPT1, RPS10, HBQ1, CALR, IK, TAF7, RTRAF, HMGB3, ARID4B, PTTG1, SRSF3, RPL26, TNFAIP8, SRRM1, CLIC3, CSKMT, POLR2B, ARPC4, CST3, SRGN, EIF2S2, NUBP2, FBXO9, RPS14, FUS, NAP1L1, MYDGF, RPL35, PSMA4, SLC3A2, ITGB2, TMEM147, ICAM3, COTL1, NUDC, POLR2G, FKBP1A, DBI, RPS15A, HSD17B11, PTPN6, GLIPR2, UQCC2, FAAP20, TRAF3IP3, PDCD6, CFL1, GAPDH, ANXA1, VAMP2, CYBA, CORO1A, EIF3F, PEBP1, SERP1, RPL23A, CIRBP, HNRNPDL, SCAF11, RPL10A, DEFA3, YWHAB, UQCRC2, HLA-B, EIF3D, PPP1R2, DYNLRB1, COX6C, C9orf78, IDH2, SELENOM, PSMC6, AP2M1, PPIA, VPS28, S100A8, SNRPE, SELL, LLPH, TMEM141, BCAS2, SF3B1, HNRNPA3, RIPOR2, PLEKHJ1, GZMB, LSM4, SLC39A3, NDUFC2, PFDN5, SRSF5, RPS3A, SMDT1, DYNLT1, CD247, PRRC2C, PSMD13, CARD19, EPC1, OFD1, EIF3H, TAPBP, SEPTIN1, SNRPB, CWF19L2, APRT, PSMB6, RPL38, CYRIB, BUD31, RPL30, TTC19, MPHOSPH8, LAT, SSNA1, PRDX4, SUB1, YBX1, RPL5, PRF1, UQCRQ, CYCS, NAPRT, RAC2, DSTN, STMP1, RCSD1, MACF1, MED4, NFKBIA, PPP1CA, AKAP13, GNLY, CCDC124, HINT2, EZR, CHURC1, CD44, S1PR4, MAP1LC3B, GABPB1, WAS, FCGR3A, ARGLU1, TUBA1B, TIMM8B, ATP6V0C, GYPB, GPSM3, HINT1, PGK1, TRA2B, JUND, PUF60, MGST3, PSMD2, RPL41, RFXANK, EEF1A1, PGLS, RNASEH2C, COMMD3, H1-4, NDUFS4, ATP5MG, CHST12, RPL39, BLOC1S1, SPON2, DCAF12, SF1, MTIF3, VDAC2, AP2S1, RPL6, PTPRC, CXCR4, HMGN3, SEC11C, TLN1, SNRPF, UBE2N, CTSB, CCNL1, CCT3, SAT1, SRI, CCL5, TRAPPC6A, HMGB2, TPI1, SPAG7, STMN1, PNISR, NDUFA3, VSIR, LTB, MEF2C, PHIP, DBNL, MIMS2, MAF1, CD99, HLA-F, RPS6KB2, MPO, HCLS1, U2SURP, PCMT1, POLR2J3, GZMM, DNAJC9, RUVBL2, TMSB10, ARL6IP5, CYBC1, PSMB1, HNRNPK, PF4, RAN, NUCB2, IRF1, DDX46, SNRPB2, RPLP0, SDF2L1, RPL27A, KLF3, POMP, SNRPD1, UROD, KLF2, RPS19BP1, UBE2G2, PLEK, GLUL, CD2, CD69, LSM3, TLE5, DNAJB1, UBE2H, NCOR2, SKP1, COX6A1, NPM1, HMGN2, CD52, AKR1C3, NKG7, KLRB1, SMIM1, FYB1, RPL37, SYNE2, BCAP31, TMEM230, NOP53, MRPL41, VPS29, MIEN1, MRPL28, MYL12A, SOD1, CNPY3, SPCS1, CLEC2D, PAFAH1B3, PTP4A2, NAA10, CCDC107, RPL8, PSIP1, NDUFV1, ZNF428, ACTB, PLAAT4, ARHGDIA, ERGIC3, LAGE3, RNPS1, SAMD3, IGLL1, HSP90AA1, PSTPIP1, GPBP1, HLA-DRA, FMNL1, RPS17, ECH1, TMEM59, SUMF2, MRPS21, TIMP1, LYAR, CIRSR, C12orf75, TSSC4, TSTD1, ERP29, CD79A, PCNP, SRP9, SAMHD1, SRP14, CD47, FIBP, RPA3, ATP5MC2, RPS12, CLEC2B, UBE2D3, EIF4A2, TPT1, HBG1, FDPS, AAK1, CTSG, RPL10, TCL1A, ENSA, ATP6V0B, ATP6V0D1, RNASET2, H4C3, ARRB2, CHMP2A, PNP, ZFAND6, RPSA, CLC, RPL36, IL16, TRAPPC4, RIOK3, GABARAPL2, ARHGAP4, MYO1G, PCM1, PABPC1, UBC, ETS1, H3-3A, LITAF, ELANE, RHOG, ZAP70, LMAN2, UFC1, FNBP1, OXA1L, COPS9, LEPROTL1, SLC25A3, IDH3B, MZB1, B2M, RGS2, H3-3B, NCBP2AS2, PRPF38B, AKAP9, ATP5F1B, AIP, DDX39A, ZFP36L2, PTPN7, SCNM1, RPL22, SNRPD2, RPS28, H2AZ1, UPF2, ITGB1, SNW1, RAB5IF, HERPUD1, SLC25A37, GIMAP7, MT-CO3, PPP1R7, RPL27, ADRM1, CD7, TBC1D10C, PSMC1, THRAP3, N4BP2L2, IFI16, MCUB, IL7R, CLIC1, CD48, HBG2, RPS13, POLR2E, SUMO3, PRDX2, C11orf58, DGUOK, CD53, GET3, LIMD2, MAP2K3, LTF, MYL12B, DNAJC8, AURKAIP1, METTL26, HBA1, GYPA, RTN4, CARD16, RETN, METAP2, SELENOH, SNRPC, GZMK, KLRF1, UQCRB, RPS24, SCAND1, STX10, HBB, UBXN1, CYC1, CALM2, CKS1B, NME2, RPL36AL, PSMD8, RABAC1, STXBP2, NDUFB9, SEPTIN6, RPS25, FGFBP2, PRMT2, CD36, PPHLN1, NDUFS8, EID1, MRPL55, SPOCK2, MT1X, ACADVL, RPL13A, PSMB9, SPSB3, MRPL54, EEF1D, ACAP1, XRCC6, NCR3, RSL1D1, NHP2, COXFA4, ARL4A, CHID1, DCTN3, XBP1, COX6B1, GCC2, MICOS10, OCIAD2, EVL, RPL21, RNASEH2A, SIAH2, RPS27A, RACK1, CKS2, S100A12, HBD, RPS23, SEPTIN7, CWC15, TMED9, RNH1, SUPT16H, EIF1, ARFGAP2, RPS19, BCLAF1, RPL17, TOP1, CST7, RASGRP2, RPS8, OCIAD1, TCF7, RPL18A, ELF1, SNRPG, PRELID1, RBIS, FYN, SIVA1, CFD, ACAT1, H2AZ2, SSU72, HMBS, FRG1, TBCB, EEF2, RPS9, LDHB, RBMX, R3HDM4, MRPL12, VAMP8, PRMT1, PRR13, RPS4X, TNRC6B, SRSF7, RPS27L, PYCARD, FBL, NDUFAF3, LAMTOR2, RBM8A, EPB41, SSR2, AK1, TMEM258, ADAR, COX7C, FCER1G, ARL6IP4, CRIP1, GABARAP, NME4, SF3B5, SARAF, RPS16, BUB3, WIPF1, GADD45GIP1, EIF5A, TRABD, TSC22D3, BAZ1A, FAM174C, TMSB4X, UQCRH, GCHFR, RRP7A, TMED10, ZNF207, BRK1, NAA38, PRTN3, COX7A2, SH3BGRL3, MT-ND3, RSL24D1, BTG1, ANAPC11, APMAP, RPL11, IFI27, HMGB1, UQCRC1, EMP3, CBX3, HBA2, POLD2, HLA-DMA, ZNHIT1, HSPA5, RPL13, CCDC12, DMAC1, KRT10, SUMO1, PPBP, NDUFAF8, RPS2, SLC25A39, DDX5, STK17A, APOBEC3G, EEF1G, NDUFB2, RPL28, ATM, ATP5MC1, DNAJC7, TMBIM4, MATK, BUD23, ATP1B3, MPST, RPL12, MDH2, JTB, CD63, SRSF11, ADI1, NEDD8, ARPC2, CELF2, SELENOT, EMC10, ANTKMT, COX5B, SMIM26, RPLP1, POLR2L, CHLSN, FKBP3, HMOX2, ALOX5AP, EIF4G2, ANK1, IDH3G, ID2
Column: 41591_2025_3623_MOESM3_ESM.xlsx-Supplementary_Table5-Supplementary_Table_5_Differentially_expressed_genes_cluster_by_cluster

Genes (894): RPL26, DCAF6, DIAPH3, ZC3HAV1, EPB42, MAPK14, TMEM50A, PCBP2, MON2, RPLP0, LXN, PPP1R15A, PSMB2, PPM1G, KANSL1, SERBP1, BEX1, WRN, PICALM, SLC25A5, RPL17, NDUFC2, TPX2, ATP5F1E, RAN, KMT2C, SOX6, FANCI, NDUFC1, SSB, SIK3, COPA, H2AC11, GYPA, JMJD1C, VPREB1, ADIPOR1, CHST11, AP2M1, GBF1, HUWE1, TOP1, NDUFAB1, ITCH, TXN2, LAMTOR4, HSP90AB1, H2AC16, TDG, VPS28, KGD4, UQCRH, TMPO, ADK, PRDX1, NDUFB11, RHCE, ILKAP, MRPS16, ARL2, HECTD4, GZMK, ZFP36, UBR2, POLR2J, TRAPPC6A, PPIB, LRP1, MARK3, CREG1, NDUFB3, ARL4A, TMBIM1, CNOT10, CXCR4, CAB39, EIF2AK1, CAPRIN2, PYCARD, CCNDBP1, PPIP5K2, ANAPC16, NOSIP, RPL38, CA3, TPM3, PTBP3, GSPT1, MARCHF8, HNRNPAB, CSKMT, USP1, UGGT1, PSME4, TFAM, SLC25A37, AHCY, NUP58, LAT, LIMD2, H2AX, UBE2S, SNX6, MT-ND5, SLC2A1, DUSP1, UQCR11, ATAD2, C1orf162, RAB11A, REX1BD, GALNT10, RIF1, SSH2, TRIM58, CST7, RPL3, RPS6KC1, AFG3L2, ARL8B, ZEB2, CALR, GNB2, NASP, OSBP2, HBG2, USP6NL, ID2, RPS27, ARHGDIB, PF4, RAB11FIP1, ASAP1, TRMT112, TFPI, PPP1R12A, EEF1G, KDM6A, FKBP4, MT-CO3, FCGRT, CCDC47, MRPS24, BRD2, CACYBP, H1-3, HLA-DPA1, LPIN2, FAR1, RPL7, ZFAND3, PPA1, TOMM20, DOK2, ATP5ME, PPP1CA, MIER1, ROMO1, EMP3, MRPL3, CYBA, SENP6, KHDRBS1, ACTG1, MT2A, RPLP2, TRIM28, SEC14L1, HSPA5, RPL8, DENR, ACAP2, GPX1, COX8A, MTLN, SEC62, MDM2, SLC25A21, VCP, CCNA2, ANXA6, CRACD, POLR1D, YBX3, TBL1XR1, CPOX, RPS17, RPS6, MZB1, RPL34, ARID2, SND1, ABCC4, MRPL37, A4GALT, MED13, MED13L, RPS9, TMSB4X, NFIA, IFITM3, NKG7, HSP90B1, RPS15, AMMECR1, PLAAT4, MCM4, CENPP, BOLA3, MTMR3, RPL37A, GFUS, NME2, CITED2, H3C2, GZMA, CLIC1, IARS1, MYO1F, LMNA, RPL7A, ISCA1, FBXO34, CFD, NRDC, MT1X, S100A9, MMADHC, RPL13A, SGMS1, PAFAH1B1, WASF2, MKNK2, PIP5K1B, PRKDC, ZNF451, TXNIP, ANXA1, NIPBL, ITGB1, APRT, TAF15, RABAC1, MAP1LC3B, GSR, USP12, ETFB, CSTB, DCAF12, STK11, FXYD5, MRPL41, NPM1, EGR1, ALOX5AP, ITPR2, ACAP1, CUX1, MYH10, VPS13A, H4C6, SNRPD3, PUM2, RHOA, RAB6B, H3C7, CD27, PNP, CA2, TSC22D3, TCF12, UBE2H, NBAS, HNRNPU, TFDP2, HNRNPL, POLR2A, RPL23A, TCL1A, AIF1, RPS28, EVI2B, ATP5MC3, RPS10, ACIN1, ARPC1B, H1-0, H2AC8, DYNC1I2, PDZK1IP1, RHAG, LSP1, HERC1, EBNA1BP2, SACK1A, MT-CO2, STAT3, HLA-E, H1-4, RPS26, NUP153, MOB1B, CSNK1A1, THOC3, NDUFB6, STAG1, SELENBP1, PSMD12, PRC1, C1QBP, FGFBP2, CD74, ISG20, CD37, SUGT1, TSPO, PPP4R3A, NSMCE2, CLIC3, LTBP1, SARAF, B2M, PRMT3, GABARAPL2, STXBP2, NUCLEOLIN, SRRM2, PSMB9, MKLN1, CD52, HLA-C, H1-10, H3C3, COPE, MCM2, HMGN3, GAPVD1, RPL29, NPRL3, USP32, RAPGEF2, ARIH1, FOXO3, HLA-DMA, RNASET2, LRBA, TARS1, MARCHF3, KIAA1586, MBD5, F8A1, TIMM23, SNRNP200, NDUFA1, H2BC11, PA2G4, DDB2, CAMP, DUT, PI4KA, TUBB, RPL9, SLC7A5, CCNG1, ANKRD11, IDH2, MAN2A1, DENND4A, RABGAP1L, OPA1, GPSM3, LCN2, DONSON, PAN3, PSMA5, ALDOA, IMMP2L, CMC2, HLA-DRA, CHCHD2, RPS12, PRPF40A, UBAC1, KDM4C, HSDL2, PTPRC, CHMP2A, GYPB, ACSM3, PLIN2, MRPL23, SUCO, LST1, SF3A1, H2AC25, ATF6B, SRPK1, SAMHD1, GNAQ, TMEM256, ANKRD17, BMP2K, FDXR, JUND, SHMT2, JARID2, ATP5MJ, ALYREF, GNAS, SLC25A6, UBR4, EIF4B, S100A6, MDN1, PRRC2C, ATF7IP2, NEDD8, VPS13B, SH3BGRL3, CEP350, BTG1, NCF1, ATP2C1, LMO2, HINT1, COX5A, CCDC85B, CD7, DDT, RPL13, HSPE1, BLOC1S1, HK1, PHPT1, SLC1A5, GTF2A2, TYROBP, ATP5MG, NCOR2, HSPA8, ATXN2L, LDB1, TBC1D5, SIAH2, CARHSP1, SLC25A3, GMFG, JCHAIN, ELL2, LARP1, RSAD2, EVL, HBA2, TM9SF3, TPM1, CCT4, GSTK1, RPL10A, EPB41, VAMP2, CHD2, MMP9, SSR4, ERP29, EEF1D, GYPE, HP1BP3, PTPN11, PHB2, SMIM5, NDUFB9, MT1E, GNB1, MT-ATP8, SMIM1, ANK1, MBNL1, CDC42BPA, TCEA1, ANKLE1, HCST, HEMGN, SMARCA5, ICAM3, NIFK, MYL12A, H3C8, BNIP3L, HNRNPA0, SFPQ, HSPB1, GADD45A, CCDC12, CTSW, KLRF1, MT-ND4L, HLA-DQB1, ADD2, RPS16, DTL, HBS1L, LSM12, HNRNPA2B1, PSMA6, RAB10, PPP3R1, RPS27L, KTN1, RHD, HNRNPD, XRCC5, TRAK2, PRRC2A, RANBP10, ABCB10, CALM2, UBR1, MAZ, POLR2J3, CTSE, DEFA4, HSPH1, RNF130, ABHD5, UIMC1, ATG14, TUBA4A, RPS14, NCAPD3, IGLL1, MAP2K2, CPEB4, SRSF5, REXO2, EXOC4, HPS1, FAF1, NDUFA11, DYNC1H1, HDLBP, BBLN, DDI2, H1-5, XPO1, NDUFAF1, AZU1, GNLY, DEFA3, GNG5, DYRK1A, BCCIP, GLRX5, NUP98, RRM1, PRPF8, NDFIP1, EIF3A, ITGB2, CRIP1, TRIR, NOP10, TBC1D10C, TIMM10, BCL2L1, RPS21, CSTA, H2AC21, TECR, PRKAR2B, SF3B3, DNAJC15, COX17, H3C10, NPC2, COTL1, RPL26L1, RPS23, MBOAT2, BTRC, TOMM5, CD79A, ATP5MF, DPP7, PSMA1, COX7B, DENND1A, ECH1, TMSB10, APOC1, POLR2H, CCT6A, DCUN1D5, TXN, XK, LRPPRC, TLN1, JAZF1, CDKAL1, DDX24, CDKN2D, RPL21, HMGB2, STMP1, NDUFB8, RPL27A, PSMA2, EIF4G1, IL16, RAP1B, RPS2, EPRS1, RPS4X, MIF, TYMS, RPN1, GZMM, IFITM2, STRN3, LRRC59, PTGDS, CDC42, GDF15, MICAL2, CCT2, TOP2A, SLC39A8, AFF1, AMBRA1, CAPRIN1, HDGF, H2AC6, GAB1, MORC3, PSMF1, ISCU, CDKN1A, PRF1, TP53I3, ELANE, RBL1, NFKBIA, CIRBP, RPS13, JUN, ITGA4, BRAF, EIF5, CLCN3, RNF24, PGD, TST, BIRC6, HMGN2, KEL, UQCR10, ERFE, LUC7L2, PTGES3, LRRFIP2, COX6A1, FAM117A, SPTB, RBM17, NDUFS5, ORC1, AKAP19, TAL1, ARPC4, HSPA4, RPL4, SMAP2, USP24, FKBP5, PSTPIP2, DHX9, OAZ1, CD2AP, UTY, EIF4A1, PIP4K2A, DUSP2, TRMT10C, ACSBG1, PRKAB1, IPO7, PDZD8, MRPS21, UBC, RPL15, PFDN5, RPS27A, SRSF9, RPL18A, RPS3A, MRPL52, RPL22L1, VMP1, KRTCAP2, POLE3, MAP4K4, PAICS, CKAP5, UBA52, SETD2, H2AZ2, CDH1, MT-ATP6, RETN, FOS, FOXP1, RHOC, RASGRP2, NOP53, CANX, CD63, PKLR, HEBP1, PPP4R2, NEK7, MAL, RAC1, SMARCC1, PPIA, WWOX, RUNX1, PRDX3, RPS29, TSPAN5, CHMP4A, WNK1, SEC61B, SVIP, NCOA4, RPL30, HSPA1A, ABCC5, KLHL18, SPECC1, HSPD1, TTC32, CAMKMT, ATP5MC2, LCK, SEPTIN7, DDX21, SPON2, HERC2, HMGA1, SSBP3, VTI1A, COG5, KLRB1, ATP6V0E1, PLSCR1, CTSS, CDK6, RPS11, NCEH1, MRPL12, NMU, ARPC2, UQCRB, IFI6, S100A4, MBNL2, ATP6V0C, PPP1R14B, HES6, FN3K, BANF1, LY6E, FCER1G, ZNF593, EIF3L, STAM, NDUFA6, PAK1, FRYL, UBL5, SRSF4, MGST3, ATP5F1B, TSPO2, NOP58, UBXN4, RRM2, CD2, GMPR, H2AC13, PCLAF, TLE5, SRA1, HSP90AA1, SLC43A3, CD79B, IFI27, ATP5PO, LARS1, HBG1, ETF1, MFHAS1, HOPX, TMEM160, HLA-DPB1, OST4, DNAJC6, ASCC3, PCMT1, KLF6, RACK1, ATP11B, PPBP, SEPTIN1, CD3E, ISG15, MAN1A1, ELOB, SESN1, CSDE1, CCND3, CDC27, NUDT21, RANBP2, EHMT1, CST3, GZMB, DIAPH1, USP34, COA6, EPS15, CTSG, SNCA, PSMD1, COMMD3, IL32, NUTF2, ATP5IF1, STAT1, CLTC, RPS20, FHIT, HLA-A, NAA10, TMOD3, CORO1A, RNF10, HAUS4, FBXL20, CD48, RPL31, HLA-B, ARID1B, CCL5, GATA1, TUBA1B, DCUN1D1, RPSA, CUTA, RPS4Y1, GLUL, USP15, COA4, TCF7, IFITM1, RAB5C, MTDH, HSPA9, VPREB3, LMAN1, TFRC, CCNB1, GAPDH, SNRPF, MAN2A2, TRAF3IP3, SET, VAMP8, RPL10, RALBP1, PAXX, USP9X, KPNB1, CSNK2A1, LTB, ACTN4, MTHFD2, GABARAP, MT-ND6, SPTLC2, RABEP1, IL2RG, PPP6R3, CD3D, BPGM
Column: 41591_2025_3623_MOESM3_ESM.xlsx-Supplementary_Table5-Unnamed_9

Genes (1364): PTRHD1, RAB5C, NKG7, SNRNP200, ARL8B, CALHM6, RAB2A, SYK, ZNFX1, CHD2, RPN1, FRG1, ARHGAP9, MT2A, LCP1, PPP2R5C, COMT, BSG, CENPC, MGAT1, TALDO1, DNAJC15, RNF144B, CEBPZ, ANKRD10, PLBD1, SCAMP2, TOMM5, STXBP2, ANO6, KDELR1, FAU, PFDN4, RSBN1, STOM, XPO1, CD81, NDUFA11, SPAG9, RSBN1L, NCF4, PRRC2B, CEP350, CDA, PPP3CA, SRGN, CA2, SMG1, TXNIP, STAT1, SQSTM1, MT-ND6, AP1B1, SH3BGRL3, FLOT1, GLUD1, PSMB7, FGFBP2, MS4A6A, MPEG1, PPP6R3, ECH1, FOLR3, GNAI2, RPL23, IFITM2, MYADM, ABHD17A, LRRFIP2, COX16, CDC42SE1, ELF1, FAM110A, EFCAB14, ADIPOR1, B4GALT1, STK4, NEDD8, SPOCK2, LTB, LILRA5, RAB6A, PLAUR, WIPF1, DPYD, PLEC, EMG1, ABI3, ATP5MJ, CYFIP2, CALM3, PABPC4, JAK3, OTUB1, AK1, EIF5B, ANKRD11, ADAR, GNPTAB, BID, MSRB1, RNF149, MRTFA, PPP4R3B, COMMD3, ADD1, LILRA1, XRN2, DNAJB1, TUBA1A, SLA, HUWE1, LRP1, GIMAP4, PSMC3, KLF2, LCK, ATP5PD, VIM, DYNC1H1, CCL3, RBMX, ZYX, TLE4, FERMT3, NUP210, PABPC1, ATP6V0C, DDX17, CAPRIN1, CCL4, CASP4, PSMA4, SNX6, PLAAT4, SLTM, RPS26, TUBB4B, MAN1A2, CSGALNACT2, PSMA2, CELF2, SP100, IER2, CD2, STK17A, CAPN7, HIPK2, ETV6, EREG, TLK1, NDUFA13, SMU1, UPP1, SND1, WDR1, MANBA, SETD5, RNF213, CALCOCO2, RAB10, PCBP2, SELPLG, AKR1C3, SMNDC1, FOXN3, PPM1B, HNRNPU, HK3, LSM3, RETN, ANKRD44, FNBP4, PRDX2, CLIC3, TMEM179B, RAF1, RPS4X, CIRBP, RAB8B, ACTG1, PPP3CC, RASA3, ARHGEF2, RHOA, HBB, PARP1, RPL22L1, EFHD2, CAPG, RNASEK, LRRFIP1, BHLHE40, CHD8, SMAP2, RAB1B, HLA-DRA, NME1, MXD1, SNX29, TMSB4X, SMIM29, HELZ, TLN1, MLLT10, CAPZB, BST2, HLA-C, TCEA1, LPP, EPSTI1, NCOR1, PAK1, LARP7, CCPG1, TOP1, RPL10, RPL8, AP3D1, DHRS4, CD7, PLAC8, MX1, LAP3, PARVG, TMEM176A, ZDHHC7, ELF2, ITM2B, ARID4B, ARFGEF1, STK10, PER1, PTPN1, RPL38, CALM2, SLC4A1, CKLF, S100A10, EPC1, PF4, PNRC1, SYNGR1, CD247, TUT4, TCEAL8, CCT8, MIDN, PTMA, STAG1, PLCG2, CDK12, CNN2, SNX1, SYTL3, UBE2L6, AGTRAP, NUP50, OPTN, SH3KBP1, CDK5RAP3, HLA-DQA2, ZFP36L2, AFF4, RAC2, HLA-DQB1, GNB2, DCTN1, HMOX2, NDUFA9, CAPZA2, BRWD1, MTCH1, CASP1, DEK, UBR4, POLR1H, ACAP1, TAF1D, PELI1, H1-4, SELENBP1, CCNH, HIGD2A, LBR, ZBTB38, IFNGR1, RUNX1, PPT1, KLF1, GSK3B, ADGRE5, MEF2C, HSD17B4, CTSB, ARPC5L, ZFP36, PFDN6, PHF20L1, PARP4, SF1, RAB14, PARP8, NDUFB8, MYO9B, RPL15, SERP1, PCLAF, NME4, MPHOSPH8, HLA-DRB5, RIN3, TNRC6B, SASH3, KLRG1, NME2, IL32, UROD, SUPT6H, PTP4A2, SEPTIN1, RPL35, NAP1L1, GLUL, AIF1, MSN, ITGB7, TUBB, OST4, NR3C1, RACK1, RASSF1, PTPN22, LPXN, FBL, CTSW, CDKN1B, SETX, NAMPT, PPP1R9B, ITGB1, KCNAB2, ETS1, MAP3K3, RPSA, EHMT1, MPG, SEC62, NDUFA6, CHIC2, UBE2D2, IFI44, HIF1A, AHR, NT5C2, CASP8, TCF7L2, RESF1, CTSG, ARHGDIA, PLD3, TMEM176B, CD86, LPIN2, ELOF1, APP, NDUFB1, FAM111A, ANP32A, SNRPB2, LMO2, ANPEP, RPL6, TASOR, WDR33, PHB2, GNLY, RPL30, GOPC, PNPLA8, FCMR, RPLP0, TGFBR2, SNRPG, EIF3E, PICALM, MLF2, LMNB1, ELANE, ANXA2, LY6E, MED13L, AFG3L2, CD163, STK38, CDKN2D, TRMT1, MT-CO3, CD8B, SOD1, FKBP1A, SYNRG, AP1S2, GPX1, UROS, STAG2, HBD, SF3B1, HSP90AB1, CALR, XRCC6, TMUB1, NSD1, THBS1, UBXN4, STAB1, TXN, ARHGAP26, IL17RA, RAP1B, EIF4G1, HNRNPF, PIK3R5, CSNK2B, FGFR1OP2, MARK3, ABHD2, PFDN5, TMEM219, DDX6, TMX4, RPL19, EPS15, PYGL, EIF4G2, SNRPN, SDHA, ISG20, FBXL5, MRPL34, HDLBP, EEF1A1, ITGAM, HSPA4, ZEB2, PARP14, PKN2, HMGN2, SLC25A24, PHF3, PRKCD, RPL7, TRIM14, COPA, POLR2J3, GM2A, TGOLN2, PSTPIP1, RBM17, ARHGEF3, ATP2A3, OAS2, AHSP, GNG2, RNF19A, RIOK3, DIAPH2, RNASE2, CFP, ANXA5, HP1BP3, RC3H1, IFITM3, IGLL1, PPP2R1A, ATP5MC2, KLRB1, SMC1A, TAGLN2, CNOT6L, PREX1, LENG8, PTBP3, EXOC4, CKAP4, LONP2, PPIB, RPL4, PYCARD, SMIM10L1, ALAS2, HLA-DPA1, FXYD5, TMEM14B, DDX21, LLPH, HLA-F, VAMP5, PPDPF, PSMB8, CSTB, CBL, EIF4G3, GRB2, CISD3, KMT2A, LSM12, AKIRIN2, ZC3HAV1, EP300, TMED10, ACAT1, ST8SIA4, COX8A, PTPRJ, ATAD2B, XRN1, VCL, EWSR1, CCDC12, TBCA, TACC3, GLG1, BTG1, PAG1, FKBP11, TNFAIP8, COA6, PRPF8, GAK, PTMS, CIMAP1B, FBXW5, VPS29, DOCK8, LAPTM5, SUN2, CHD1, NDUFAF8, NAA10, FKBP3, ADSS2, EPB41, CD99, EZR, MYL12B, MLLT6, TMF1, CST7, MT-ND5, ATP6AP1, FOXO3, STAT2, PADI4, CD3D, RBM3, SF3A1, PTEN, MBP, PSMA6, SEMA4D, TSNAX, DUSP2, LAPTM4A, NAPA, ZAP70, RPS16, PHF21A, PGLS, RANBP2, H2AC6, MED15, PTTG1IP, NUCB1, PNISR, PRKAR1A, PLEK, LIME1, DYNC1I2, ARRDC1, BAZ2B, ARIH2, CD79A, MAP2K1, ATP5IF1, ANXA6, IQGAP1, LSP1, SHISA5, SRRT, CFL1, PLCB2, CD79B, CYBA, RPL21, LMAN1, TAF15, MT1X, CLIC1, BRI3, YTHDC1, FTH1, CLINT1, VCP, VPS4B, VCAN, CHD3, RHOH, RBM39, SETD2, LPGAT1, GIMAP7, FOSB, VPS36, TCF25, ITGAL, RPS6, RPS5, DGKZ, RPS25, CD69, RPS28, SPCS3, KIF2A, P2RY8, HBG2, ETFB, SCIMP, SEPTIN9, PGD, S100A12, GHITM, TRADD, NHERF1, PRDM2, RNF7, HLA-DRB1, GAPDH, FLT3LG, GON4L, ASH1L, ELMO1, GRINA, EIF3L, MRPS9, AGTPBP1, MIER1, AIP, WASF2, TIMM13, NIN, CKB, FKBP5, TSPO, CCDC107, ATXN2L, OAZ2, HNRNPM, RPS3A, TFAM, MYO1G, WDR11, SURF4, LGALS3, GPI, MEGF9, HERC2, PLXDC2, NUP214, SPTLC2, USP48, EVI2A, MTDH, RPL31, ARAP1, TESC, TAP1, DONSON, KDM5A, LAMTOR5, BLVRB, AOAH, INSIG1, ARAP2, SLC20A1, PPM1G, H1-2, GADD45GIP1, GZMM, YWHAB, MRPL41, IFI6, MYL12A, SPN, CYBB, MZB1, APLP2, RASA2, HNRNPUL1, MRPL43, IVNS1ABP, VPS13C, MAN2B1, TMBIM4, CD74, H1-10, IRF1, CEBPD, SEC31A, CHST11, NRDC, SEC13, TNFSF13B, RPL28, BRD2, MGST1, SH3BP5, CEMIP2, CNBP, UBE3A, DRAM2, PAXX, RPS27, GSTK1, OGFRL1, PIAS1, PLAAT3, MAX, HTT, SMARCA5, EIF4A2, MICOS10, DEFA3, TRPC4AP, AKNA, SNRNP70, SF3B2, PIK3R1, SLC2A3, PLP2, ATP11B, HBA1, EIF2AK2, NAIP, FOXN2, VPS37B, USP3, EFR3A, ARPC5, USP4, DICER1, ISOC2, ZNF292, TOR1AIP1, CACUL1, KRAS, USP15, MT-ND4, S100A9, IFI44L, AKAP13, CYTH1, GZMK, LITAF, GNG5, ZNF394, RAB24, TMED4, RNF216, BIN1, UTRN, MACF1, GTF3C6, TMOD3, ARCN1, FOS, RAB27A, GRK2, DIAPH1, TBC1D10C, SERPINA1, DMXL2, EVI2B, SPEN, DHRS7, STARD7, SNRPD1, TSC22D3, SMCHD1, TTC17, RABAC1, SMIM1, APMAP, GBP5, PRDM1, PPIA, WNK1, GPCPD1, KMT2C, SF3A2, RPL27, ARHGAP30, EMD, HLA-B, MT1E, PLD4, DDX24, RNF10, PRKDC, JARID2, MAP1LC3B, UBE2C, RAPGEF1, RPL7A, MAP4K1, NDUFC1, SMARCA2, ZZEF1, RPL22, DOCK10, GCA, PPP1R15A, ZNF106, IL2RG, MT-ATP6, RNF125, SLFN5, SENP6, CSKMT, STIM1, ATF7IP, SOAT1, SPPL2A, RAB11FIP1, LBH, PSTPIP2, S100A11, SULT1A1, SRPK2, GMFG, YBX1, CAST, ACAP2, EHD1, PTTG1, NDUFC2, RNASEH2C, DGKD, ARGLU1, KCNH2, UTY, MAP3K8, EPB42, RPS27L, TTC39C, CFD, CUL4A, SKP1, USP34, OGFR, TLE5, CFLAR, CKS2, BORCS7, NFKBIA, IL6ST, BABAM1, G3BP1, GABARAP, YWHAZ, MRPL12, ARHGAP45, ATP5PO, SBDS, BBLN, EIF1AY, TSEN54, ATXN7L3B, PAFAH1B1, CRIP1, RAP2B, RNF145, IL7R, RPS6KB2, SSH2, GRN, GNA13, RPS7, UQCRB, CCND2, KRTCAP2, KLRF1, RALGAPA2, PCM1, RPLP2, PARP10, JMJD1C, CHMP4A, HMBS, STK17B, RPS11, CREBBP, POMP, HNRNPA1, KDM2A, TMEM259, SUMO1, ADA, HERC1, COTL1, DNAJC1, RPL37A, CASC3, JUN, SFXN1, IRAK3, RORA, IL27RA, CCDC88C, LCP2, NBPF14, CDK2AP2, GYPB, VAMP2, ZDHHC20, SPTAN1, ID2, AHNAK, NDFIP1, FYRD1, RPL3, PPP1R12A, ZNF800, DENR, SRSF4, TOP2A, KAT6A, ARF1, DNAJC3, NPEPPS, HEMGN, KANSL1, RHOT1, ANKRD17, FGD3, COPG1, DOCK11, RNF5, TERF2IP, IL1R2, TRMT112, PHYKPL, NDUFB9, IFITM1, PMVK, FNDC3B, GNB1, CDC42EP3, USP10, EMB, NSD3, CLU, PDCD6IP, MDM2, CDC50A, FCER1G, RPS17, ARHGAP25, KDELR2, TCF12, TMEM243, WTAP, DOCK2, SLC38A10, POLR2J, ATP5F1A, UHMK1, GSR, LST1, RBCK1, PSMC4, MAFB, RGS2, LRPAP1, SIPA1, PPHLN1, COMMD6, ARPC4, JAZF1, NME3, NABP1, RNF24, SARAF, HBM, RPS14, TBC1D5, PRRC2C, ASGR2, SON, SOCS3, SYNE1, ARL4C, RANBP1, TCL1A, CDC37, FIP1L1, SEPTIN7, TMPO, SCAND1, STAT3, GSTP1, MEF2A, SNRPE, TRIM22, AAK1, CDC42SE2, C1orf162, ARL6IP1, TMSB10, RPL27A, LAT, NICOL1, RILPL2, RPL35A, PTPN11, HSP90B1, LRRC25, PDE4D, HCST, BIRC6, DUSP1, SDCBP, TMEM14C, POLE3, RHOF, KLF6, CDC20, TTC7A, MT-ATP8, TMC8, PNPLA2, GZMH, MFF, ARID1A, RPS19, FCGR3A, SELENOW, FAM178B, ATXN1, ZNHIT1, BPTF, FAM177A1, TMA16, HM13, UBE2D1, BLTP1, MYCBP2, CBX3, ZRANB2, CCL5, EIF3M, MT-ND2, POLR2A, POU2F2, LAMTOR1, RPL23A, SRPRA, UBR5, MT1F, RPL26, PIK3CD, PLSCR1, SKAP1, MBNL1, HMGN3, FBXO9, PPP1R18, POLD4, LILRB1, IRF7, RCOR1, SLC25A6, SLC38A2, C15orf61, PSMC1, BTF3, MECP2, MED6, DEF6, NUP58, NOP53, ROCK1, MYL4, SYAP1, CREG1, CA1, PTAFR, ORAI1, HCLS1, FPR1, ADAM10, NRBP1, TPM4, PSMA1, SEC14L1, ST3GAL1, TRIM25, ITCH, RPS20, CPD, LSM5, PARP9, RBM33, GLIPR2, ADD3, SYF2, CANX, ATF4, DEFA4, RPS21, FLII, TCIRG1, MYH9, ZBED11, PTPRE, MIF, TMEM258, NDUFA1, RPL13A, UBR2, ARHGEF1, S100A8, RNPC3, SYNE2, SPTBN1, ACTN4, PLXNC1, RERE, TPP2, PTK2B, AP3B1, TYMP, SRRM2, IKZF3, SNRPA, MGAT4A, RPS27A, UBN1, AGGF1, MGST3, TNFAIP2, HSPA8, TRIP12, AATF, PRRC2A, AGFG1, MT-ND4L, RBM47, TBC1D1, H1-3, ISG15, EMILIN2, S100A6, APBB1IP, RPL34, XAF1, FNBP1, AREG, FLOT2, STMN1, EIF3J, RPL36A, APAF1, EIF2S2, ROMO1, ACTR3, LSM14A, LTBR, RPS12, JAK1, APPL1, FGL2, LUC7L, CKS1B, AZI2, PRKCH, SLC75A1, PSMB9, MAP4, SOX4, C12orf57, ITGB2, SERPINB1, SDF4, PKM, TIMP1, TAGAP, IL10RA, DDIT4, PTPRC, SLC38A1, UBB, SORL1, ME2, HSPA5, MATK, FYN, CWF19L2, ARL6IP4, XBP1, PSMB10, CAMP, CTSD, MARCKSL1, ITPK1, ZFAND3, RHOC, CHURC1, RPS2, TPM3, CD52, MCL1, TUBA1B, VPREB3, HLA-E, SPG11, USP22, ACIN1, CAPN2, RGS10, GMIP, DYNLL1, RPL9, ANKLE2, FLNA, DTX3L, GNPTG, CCZ1, ARFGAP3, PPIF, AZU1, ASAP1, CD3G, RPS29, WAC, HBQ1, BRD4, UVRAG, CD8A, CYRIB, CBLB, ADGRG1, ARL2, SEC61A1, H2AZ1, LTF, PRF1, TPR, CALU, CTSS, CSNK1A1, RPS10, MAPK1IP1L, SZRD1, CLK1, METAP2, RNF168, RPL10A, TSC22D4, ACSL1, TWF2, IARS2, LUC7L2, NPTN, MPC2, CSTA, CD84, APOL6, DIP2A, RPL13, CLTC, GYPC, ACTB, MTLN, ADISSP, CSF1R, ALOX5AP, SERINC1, PPBP, RUNX3, ASGR1, ROGDI, CIAO1, CALM1, RAC1, DNM2, WAS, NLRC5, TPST2, FKBP2, UBA52, PDIA3, MAN2A1, MS4A7, MRPL23, RSRP1, TNKS2, ITGA4, CD3E, NOTCH2, GBP1, ICAM3, FTL, ARF5, TM9SF2, NPC2, PHC3, MAPK14, ACTN1, NFIC, PXN, NOL7, ETHE1, RSL24D1, ADAM8, MON2, TNFAIP3, PAK2, TAPBP, SVIP, S100A4, S100P, GOLGB1, APOBR, SRSF10, OS9, RPL18A, MRPL52, MTMR3, IKZF1, ARHGAP15, P4HB, MRPS5, TNFRSF14, NONO, RBL2, ARHGAP4, SRSF3, CD53, YPEL3, HNRNPA2B1, RRBP1, IGF2R, NCKAP1L, GATA1, LIMD2, EML4, RASAL3, RAB5IF, HBA2, GYPA, ATP5ME, NCOA1, CMTM6
Column: 41591_2025_3623_MOESM3_ESM.xlsx-Supplementary_Table5-Unnamed_38

Paper: PMC12176642 (part 6 of 10)
